Paper: PMC12033161
Source: Rummagene, which extracts columns of genes from supplementary tables. Genes are given as human symbols even where the study used another organism, and not in the table's order.

Column: 262_2025_4042_MOESM1_ESM.pdf-1-Antibody
Genes (5): SELL, CD4, CD44, KLRB1, CD5
